Gene lists read by software from the paper's tables and supplementary files (Rummagene). Names were converted to human gene symbols, whatever the organism studied; row order is not kept.

Genes (49): CDKN2A, CEBPA, CREB1, CREBBP, CTNNB1, E2F1, E2F4, EGR1, EP300, EPAS1, ETS1, FOS, FOXO1, FOXO3, HIF1A, HTT, JUN, JUNB, KLF4, MYC, MYCN, MYOD1, NFKBIA, NFYA, NUPR1, PAX3, PDX1, POU5F1, RBPJ, REL, RELA, SMAD2, SMAD3, SMAD4, SMARCA4, SOX2, SP1, SP3, SRF, STAT3, TCF3, TCF4, TCF7L2, TP53, TP63, TP73, TWIST1, VHL, YY1
Column: molce-40-10-737.nxml--Upstream_transcriptional_regulator
Caption: identified a total of 16 TF-encoding genes among all DEGs, which are listed in **Table 3**  List of transcription factor-encoding genes in the data setBCL11AJUNMSX2ZNF483HOXB1ID3GBX2ETV5ATOH8OLIG3ETV4NFE2L3HOXA1HMGB1LARP7ETV1

Genes (16): ATOH8, BCL11A, ETV1, ETV4, ETV5, GBX2, HMGB1, HOXA1, HOXB1, ID3, JUN, LARP7, MSX2, NFE2L3, OLIG3, ZNF483
Column: molce-40-10-737.nxml--Gene_symbol

Paper: PMC5682251
